Paper: PMC6071917
Gene lists read by software from the paper's tables and supplementary files (Rummagene). Names were converted to human gene symbols, whatever the organism studied; row order is not kept.

Column: NIHMS78070-supplement-3.xlsx-High-confidence_hits-High_confidence_hits_FDR_1_2_cell_lines_at_FDR_10
Genes (114): ANAPC2, ARGLU1, ATM, ATR, ATRIP, AUNIP, BARD1, BOD1L1, BRCA1, BRCA2, C16orf86, CCDC177, CDK2AP2, CDK5, CDKN3, CENPW, CHD1L, CHRAC1, CLUH, CNOT11, CNOT2, CNOT3, CNOT4, COL20A1, COMMD1, COPS5, CREM, CSTF1, CTDP1, DDX46, DIP2B, DNA2, DNPH1, DTL, EME1, EMSY, ETAA1, FAAP20, FAAP24, FANCA, FANCB, FANCC, FANCD2, FANCE, FANCF, FANCG, FANCI, FANCM, FH, GTF2B, HELQ, HJURP, HROB, HUS1, KDM8, LIG1, LRWD1, MCM8, MRE11, MUS81, NUP62, PALB2, PARP2, PGD, PHF12, PNKP, POLR2B, POLR3A, PPP1R8, PSMA7, PSMC3IP, PSMD4, PSMD7, PTPA, RAD18, RAD51, RAD51B, RAD51C, RAD51D, RBBP8, RBM33, RNASEH2A, RNASEH2B, RNASEH2C, RPA1, RPRD1B, RTF1, SACM1L, SCAF4, SF3B3, SF3B5, SMC6, SPIDR, SRSF11, THOC1, TONSL, TRAIP, TRAPPC4, TRIR, TSC1, UBE2T, UROD, USP1, USP9X, WDR48, WRAP53, WRN, XKR7, XRCC2, XRCC3, ZBED3, ZGRF1, ZNF512B, ZNF574

Column: NIHMS78070-supplement-3.xlsx-High-confidence_hits-Unnamed_1
Genes (61): ACSL4, ARGLU1, ATM, AUNIP, BARD1, BRCA1, BRD8, CCT4, CD2BP2, CDC73, CDK5, CHD1L, CPN2, CREM, DDX46, DLX3, EME1, EMSY, EPN1, ESCO2, FAAP24, FANCA, FANCD2, FANCM, FNDC3B, GGNBP2, GHR, HELLS, IMP3, INTS7, KDM8, KIF20A, LIG1, LRWD1, MUS81, NOP14, NUP62, PALB2, PHF12, PPP1R8, PTPA, RNASEH2A, RNASEH2B, RNASEH2C, RNF168, RPE, RUVBL1, SACM1L, SF3B3, SF3B5, SMC6, SNRNP200, SPACA4, SWI5, TIPRL, TRAPPC4, URB1, WDR48, WDR76, XKR7, ZNF574

Column: NIHMS78070-supplement-3.xlsx-High-confidence_hits-Unnamed_2
Genes (64): ANAPC2, ATF7, ATM, ATR, AUNIP, BARD1, BRCA1, BRCA2, BRD8, CENPW, CHD1L, CHRAC1, COMMD1, CTDP1, DDX18, EME1, EPN1, ESCO2, FANCA, FANCC, FANCE, GTF2B, GTPBP4, HELLS, HJURP, HMCN1, HUS1, KIF18A, LIG1, MND1, MUS81, NBN, PGD, PNKP, PPP1R8, PSMC3IP, RAD51B, RAD51C, RAD51D, RBBP8, RNASEH2A, RNASEH2B, RNASEH2C, RNF168, RNF8, RTP3, SEPTIN8, SLC33A2, SLX4, SNRNP200, SNRPA, SPACA4, SRSF11, SWI5, THOC5, TIPRL, TONSL, TRAIP, TSC1, UBE2T, URB1, XRCC2, XRCC3, ZNF512B

Column: NIHMS78070-supplement-3.xlsx-Venn_list-Genes
Genes (153): ACSL4, ANAPC2, ARGLU1, ATF7, ATM, ATR, ATRIP, AUNIP, BARD1, BOD1L1, BRCA1, BRCA2, BRD8, C16orf86, CCDC177, CCT4, CD2BP2, CDC73, CDK2AP2, CDK5, CDKN3, CENPW, CHD1L, CHRAC1, CLUH, CNOT11, CNOT2, CNOT3, CNOT4, COL20A1, COMMD1, COPS5, CPN2, CREM, CSTF1, CTDP1, DDX18, DDX46, DIP2B, DLX3, DNA2, DNPH1, DTL, EME1, EMSY, EPN1, ESCO2, ETAA1, FAAP20, FAAP24, FANCA, FANCB, FANCC, FANCD2, FANCE, FANCF, FANCG, FANCI, FANCM, FH, FNDC3B, GGNBP2, GHR, GTF2B, GTPBP4, HELLS, HELQ, HJURP, HMCN1, HROB, HUS1, IMP3, INTS7, KDM8, KIF18A, KIF20A, LIG1, LRWD1, MCM8, MND1, MRE11, MUS81, NBN, NOP14, NUP62, PALB2, PARP2, PGD, PHF12, PNKP, POLR2B, POLR3A, PPP1R8, PSMA7, PSMC3IP, PSMD4, PSMD7, PTPA, RAD18, RAD51, RAD51B, RAD51C, RAD51D, RBBP8, RBM33, RNASEH2A, RNASEH2B, RNASEH2C, RNF168, RNF8, RPA1, RPRD1B, RTF1, RTP3, RUVBL1, SACM1L, SCAF4, SEPTIN8, SF3B3, SF3B5, SLC33A2, SLX4, SMC6, SNRNP200, SNRPA, SPACA4, SPIDR, SRSF11, SWI5, THOC1, THOC5, TIPRL, TONSL, TRAIP, TRAPPC4, TRIR, TSC1, UBE2T, URB1, UROD, USP1, USP9X, WDR48, WDR76, WRAP53, WRN, XKR7, XRCC2, XRCC3, ZBED3, ZGRF1, ZNF512B, ZNF574
